Gene lists read by software from the paper's tables and supplementary files (Rummagene). Names were converted to human gene symbols, whatever the organism studied; row order is not kept.

Genes (13): ATOH7 B2M CALB2 CARTPT CDH6 CRX FSTL4 ISL1 MMP17 RCVRN SNCG SOX11 SPP1
Column: 41598_2020_68811_MOESM1_ESM.docx-3-Supplementary_Table_4_Primer_sequences_and_gene_amplification_probe_sets_used_in_our_study
Caption: MAP2, GFAP, CRALBP, BRN3A, and RBPMS antibodies with dilution as provided in Supplementary Table **S1**  Supplementary information

Genes (16): ATOH7 CALB2 CARTPT CDH6 CRX FSTL4 ISL1 LHX2 MITF MMP17 PAX6 RAX RCVRN SIX3 SNCG SPP1
Column: 41598_2020_68811_MOESM1_ESM.docx-4-Detector_Name
Caption: MAP2, GFAP, CRALBP, BRN3A, and RBPMS antibodies with dilution as provided in Supplementary Table **S1**  Supplementary information

Paper: PMC7366935
